Paper: PMC9256958
Gene lists read by software from the paper's tables and supplementary files (Rummagene). Names were converted to human gene symbols, whatever the organism studied; row order is not kept.

Column: fbioe-10-892287.nxml--Gene
Caption: efficiency >90% by a serial dilution analysis. Sequences of the primers are reported in **Table 1**  List of the primers used for RT-qPCR analysisMYH1ReverseMYH3MYH8References genesGAPDHHSP90AB1RPL13A
Genes (6): GAPDH, HSP90AB1, MYH1, MYH3, MYH8, RPL13A
